Gene lists read by software from the paper's tables and supplementary files (Rummagene). Names were converted to human gene symbols, whatever the organism studied; row order is not kept.

Genes (153): ABCC1 ACBD5 ACP1 ACSL1 ACTN3 AK2 AKAP1 ARPP19 ASPSCR1 ATE1 B4GALT4 BAG2 BCAP31 BCL2L13 C1QBP CALR CANX CDC37 CHCHD2 CHCHD3 CHCHD4 CHM CHSY1 CIRBP CISD1 CKAP4 CLCC1 CNPY2 COA7 COX15 COX4I1 CYB5B CYB5R1 CYB5R3 DCAF7 DENND4A DNAJA1 DNAJB12 DNAJB4 DNAJC1 DNAJC3 DNM1L DPP3 DYRK1A EIF3B EMD ERP29 FAM3C FIS1 FKBP9 FTH1 FUNDC2 GALNT2 GALNT7 GDAP1 GHITM GLT8D1 GOLM1 GSTT1 H2BC21 HERPUD1 HMOX2 HS2ST1 HSP90B1 HSPA1B HSPA9 HSPB8 HSPBP1 HTRA2 IKBIP IMPDH2 IQGAP3 KIAA1191 KTN1 LMAN1 LNPEP LRRC59 LSM12 MAP3K7 MFN2 MIGA1 MLEC MRPL14 MT-CO2 MTARC2 MTDH MTMR6 MYDGF MYL1 NCOA2 NDUFA8 NDUFB10 NDUFB11 NDUFS1 NISCH NME2 NOL3 NOMO3 NUCB2 NUP54 P4HB PEX13 PEX14 PEX3 PIGS PIH1D1 PRKAR2A PSMB4 PSMB7 PSMF1 PTGES2 PTRH2 RAB24 RAB9A RAVER2 RBM5 REEP5 RHOT2 RMDN1 RMDN3 RTRAF RUVBL2 SAR1A SCO1 SEC13 SRI SSR1 STBD1 STIM1 STX18 STX5 SYAP1 SYNJ2BP SYNM TGOLN2 TIMM10B TIMM21 TIMM23 TIMMDC1 TMED5 TMED7 TMEM38B TMX1 TOMM20 TOMM70 TPD52L1 TUBB8 UBQLN1 UBXN4 USP25 VAPB VCP VDAC1
Column: 41422_2024_1061_MOESM4_ESM.xlsx-A_Rep1_MAM_proteome-Gene_symbol

Genes (118): ACBD5 ACSL1 ACTN3 AKAP1 ARPC1B B4GALT4 BAG2 BAG6 BCAP31 BCL2L13 C1QBP CALR CANX CAPZA2 CHCHD2 CHCHD3 CHCHD4 CHM CHSY1 CISD1 CKAP4 CLCC1 CNOT10 CNPY2 COA7 COX15 COX4I1 CYB5R1 CYB5R3 DNAJB1 DNAJB11 DNAJB4 DNAJC1 DNM1L EIF3B EIF3G ERP29 FAM3C FIS1 FKBP9 FTH1 FUNDC2 GABARAPL1 GALNT2 GALNT7 GDAP1 GHITM GLCE GLT8D1 GNS GPX8 HAX1 HERPUD1 HMGB1 HSP90B1 HSPA1B HSPA9 HSPB8 HTRA2 IMMT KIAA1191 KTN1 LSS LYSMD2 MLEC MT-CO2 MTARC2 MTDH MYDGF MYL1 NDUFA8 NDUFB10 NDUFB11 NME2 NOMO3 NSD1 NUCB1 NUCB2 NUP54 P4HB PEX13 PEX14 PIKFYVE PPIB PPP2R5A PRKCSH PRRC1 PSMB4 PTGES2 RAB1A RAB24 RAVER2 RMDN1 RMDN3 RPL37A RPLP2 SAR1A SART3 SCO1 SCYL2 SET SLC39A7 SRI SSB SSR1 TGOLN2 TIMM10B TIMMDC1 TMED5 TMED7 TMX1 TOMM70 UBQLN1 VCP VDAC1 VDAC2 WDR41 WIPI2
Column: 41422_2024_1061_MOESM4_ESM.xlsx-B_Rep2_MAM_proteome-Gene_symbol

Genes (84): ACBD5 ACSL1 ACTN3 AKAP1 B4GALT4 BAG2 BCAP31 BCL2L13 C1QBP CALR CANX CHCHD2 CHCHD3 CHCHD4 CHM CHSY1 CISD1 CKAP4 CLCC1 CNPY2 COA7 COX15 COX4I1 CYB5R1 CYB5R3 DNAJB4 DNAJC1 DNM1L EIF3B ERP29 FAM3C FIS1 FKBP9 FTH1 FUNDC2 GALNT2 GALNT7 GDAP1 GHITM GLT8D1 HERPUD1 HSP90B1 HSPA1B HSPA9 HSPB8 HTRA2 KIAA1191 KTN1 MLEC MT-CO2 MTARC2 MTDH MYDGF MYL1 NDUFA8 NDUFB10 NDUFB11 NME2 NOMO3 NUCB2 NUP54 P4HB PEX13 PEX14 PSMB4 PTGES2 RAB24 RAVER2 RMDN1 RMDN3 SAR1A SCO1 SRI SSR1 TGOLN2 TIMM10B TIMMDC1 TMED5 TMED7 TMX1 TOMM70 UBQLN1 VCP VDAC1
Column: 41422_2024_1061_MOESM4_ESM.xlsx-C_Final_MAM_proteome-Gene_symbol

Genes (38): ACAT1 ACSL4 ATP2A1 BAX BCAP31 CISD2 CLCC1 DGAT2 DNM1L EMC6 ERO1A HSPA9 INF2 ITPR3 MAVS MCU MFF MFN2 PACS2 PDZD8 PSEN2 PTDSS1 PTDSS2 RAB32 RHOT1 RMDN3 RNF5 SAR1A SERAC1 SIGMAR1 STX17 STX5 TBL2 TCHP TDRKH TMX1 VAPB VDAC1
Column: 41422_2024_1061_MOESM5_ESM.xlsx-A_TP_protein-Gene

Genes (279): AADAT AASS ABAT ABHD10 ACAA2 ACAD10 ACAD8 ACADS ACADSB ACO2 ACOT11 ACOT2 ACOT9 ACP6 ACSF2 ACSF3 ACSM1 ACSM2A ACSM2B ACSM3 ACSM4 ACSM5 ACSM6 ACSS1 ACSS2 ACSS3 ADHFE1 ADPRS AGXT AGXT2 AK3 AK4 AKR1B15 ALAS1 ALDH1B1 ALDH1L2 ALDH2 ALDH4A1 ALDH5A1 ALDH6A1 ALDH7A1 ALKBH7 AMT ARG2 ATG4D ATP5MF-PTCD1 AUH BCAT2 BCKDHA BCKDHB BCKDK BCO2 BDH1 BTD CA5A CA5B CARS2 CASQ1 CBR4 CCAR2 CHPF CLPP COASY COQ3 CREB1 CS D2HGDH DARS2 DBT DECR1 DGLUCY DGUOK DHRS2 DHTKD1 DIMT1 DLAT DLD DMGDH DNAJA3 DUSP21 EARS2 ECHS1 ECI1 ELAC2 ERBB4 ETFA ETFB ETFBKMT ETHE1 ETNPPL FAHD1 FARS2 FASTK FASTKD4 FDX1 FDX2 FH FLAD1 FOXO3 FTMT FXN GADD45GIP1 GCDH GCSH GFM1 GFM2 GLDC GLRX2 GLRX5 GLS GLS2 GLUD1 GLYAT GPT2 GPX1 GRPEL1 GSR GSTZ1 HADH HAGH HARS2 HIBADH HIBCH HMGCL HMGCS2 HOGA1 HSD17B10 HSD17B8 HSPA1L HTD2 HYKK IARS2 IBA57 IDH2 IDH3A IDH3B IDH3G ISCA1 ISCA2 ISCU IVD KARS1 LACTB2 LARS2 LDHAL6B LIAS LIPT1 LIPT2 LYRM4 MARS2 MCAT MCCC1 MCCC2 MCEE ME2 ME3 MECR MIPEP MLYCD MMAA MMAB MMUT MPST MRM1 MRM2 MRM3 MRRF MTERF1 MTERF4 MTHFD2 MTHFS MTRF1L NADK2 NAGS NARS2 NAXD NAXE NDUFAF7 NDUFS2 NDUFS7 NDUFS8 NFS1 NMNAT3 NR3C1 NSUN3 NSUN4 NT5M NUBPL NUDT1 NUDT13 NUDT2 NUDT9 OAT OGDHL OXCT1 OXCT2 PABPC5 PAM16 PARG PARS2 PC PCCA PCCB PCK2 PDE12 PDHA1 PDHA2 PDHB PDHX PDK1 PDK2 PDK3 PDK4 PDP1 PDP2 PDPR PDSS1 PDSS2 PHYKPL PIN4 PITRM1 POLG2 POLRMT PPA2 PPM1K PPTC7 PRDX3 PRDX5 PRIMPOL PRORP PTCD1 PUS1 PYCR1 PYCR2 RAD51 RARS2 RIDA RNASEL RPUSD3 RPUSD4 SARDH SARS2 SDHAF1 SDHAF2 SDHAF4 SHC1 SIRT3 SOD2 SSBP1 STYXL1 SUCLA2 SUCLG1 SUCLG2 SUPV3L1 TARS2 TDRD7 TEFM TFAM TFB1M TFB2M THEM5 TK2 TMLHE TOP3A TP53 TP53AIP1 TRIT1 TRMT10C TRMT5 TRMT61B TRNT1 TRUB2 TSFM TST TWNK TXN2 TXNRD2 WARS2 YARS2
Column: 41422_2024_1061_MOESM5_ESM.xlsx-B_FP_A_protein-Gene

Genes (1008): AACS AATF ABR ACAD8 ACD ACIN1 ACTL6A ACTR5 ADAR ADARB1 ADNP AFF1 AFF4 AGPAT1 AHCTF1 AKAP17A AKAP8 AKAP8L AKR1A1 ALKBH5 AMMECR1 ANAPC7 ANKRD52 ANKS1A ANP32A ANP32B ANP32E ANXA11 ANXA7 APEX1 API5 APIP AQR ARF4 ARHGEF28 ARID1A ARID2 ARID4B ARIH1 ARIH2 ARMC6 ARPC4 ASH2L ASNS ATAD3A ATAD5 ATF1 ATM ATP6V1C1 ATRX AZGP1 BAG5 BAG6 BAZ1B BAZ2A BBX BCAS2 BCCIP BCKDK BCL9L BCLAF1 BCOR BECN1 BEND3 BLM BMS1 BOD1L1 BOP1 BRCA1 BRD2 BRD4 BRPF1 BRWD1 BTAF1 BUB3 C11orf68 C12orf57 C1orf35 C1orf52 C9orf78 CAAP1 CACUL1 CASP1 CBX3 CBX5 CBX8 CCAR1 CCAR2 CCDC117 CCDC59 CCDC86 CCNK CCNT1 CD109 CD2BP2 CD44 CD46 CD59 CDC23 CDC27 CDC34 CDC42BPA CDC5L CDC73 CDCA2 CDK11B CDK12 CDK13 CDK5RAP1 CDK6 CDK7 CDKN2AIP CDYL CEBPB CEBPD CELF1 CENPB CENPV CFB CFDP1 CHAF1A CHAMP1 CHD3 CHD4 CHEK2 CHERP CHMP5 CHORDC1 CHRAC1 CKAP5 CLASRP CLINT1 CLK3 CLNS1A CLP1 CMTR1 CNPY2 COG7 COL12A1 COPS4 COPS6 COPS7A COQ8A CPM CPNE2 CPSF1 CPSF3 CPSF4 CPSF6 CPSF7 CRIP1 CRKL CRLF1 CRNKL1 CSE1L CSPG4 CSRP2 CSTF2 CSTF2T CSTF3 CTBP2 CTCF CTDSPL2 CTNNBL1 CTSZ CUX1 CWC15 CWC25 CWF19L1 CYP51A1 DAP3 DAZAP1 DBR1 DCAF1 DCK DDB1 DDB2 DDT DDX1 DDX17 DDX18 DDX23 DDX27 DDX39B DDX41 DDX42 DDX46 DDX47 DDX5 DDX50 DDX51 DDX52 DDX54 DDX56 DDX59 DEK DENND2B DFFA DHCR24 DHRS1 DHX15 DHX34 DHX38 DHX40 DHX9 DIAPH3 DIDO1 DIPK2A DMAC2L DNAJA3 DNAJC10 DNAJC17 DNAJC8 DNAJC9 DNM2 DNMT1 DNTTIP2 DOCK9 DPF2 DTL DTWD1 DUS3L DUSP12 DUSP3 DYNC1LI2 DYRK1A EAF1 EBNA1BP2 ECI1 EDC3 EDF1 EDIL3 EED EEF2K EFTUD2 EHMT1 EIF4A3 EIF6 ELAC2 ELAVL1 ELL2 ELOA ELOB EMD EMG1 EPN2 ERAP1 ERCC2 ERCC4 ERCC5 ERF ERH ERLEC1 ERP44 ESF1 ESPL1 ESS2 EVI5 EWSR1 EXOSC1 EXOSC6 EXOSC7 EXOSC8 EXOSC9 EYA3 FAF1 FAF2 FAM111B FAM50A FAM76B FANCI FBXL6 FBXO22 FCSK FGF2 FIGNL1 FKBP1A FKBP5 FLOT2 FLYWCH2 FNBP4 FOSL1 FOSL2 FOXC2 FOXK2 FRG1 FTO FTSJ3 FUBP1 FUBP3 FUS FYCO1 GABPB1 GADD45GIP1 GAR1 GARNL3 GATAD2B GCC2 GINS3 GMPS GNL2 GNL3 GOPC GPATCH11 GPATCH4 GPATCH8 GSE1 GSK3A GTF2B GTF2E1 GTF2E2 GTF2F1 GTF2H1 GTF2I GTF3C2 GTF3C3 GTPBP2 HAT1 HCFC1 HDAC3 HDAC6 HDGF HDGFL2 HEATR5A HELLS HERC5 HEXIM1 HEXIM2 HGS HIF1A HIP1R HIRIP3 HLTF HMCES HMG20B HMGB1 HMGB3 HMGN5 HNRNPA0 HNRNPA1 HNRNPA2B1 HNRNPA3 HNRNPAB HNRNPC HNRNPD HNRNPDL HNRNPF HNRNPH1 HNRNPH2 HNRNPH3 HNRNPK HNRNPL HNRNPM HNRNPR HNRNPU HNRNPUL1 HNRNPUL2 HOXC10 HSF1 HTATSF1 IBA57 ICAM5 IDH3G IFIT2 IFRD1 IGBP1 IGSF8 IK ILF2 ILF3 IMPDH2 INCENP INTS1 INTS3 IPO8 IRF2BP1 IRF2BPL ISG20L2 ISY1 ITGA2 ITGAV ITGB5 IWS1 JADE2 JADE3 JMJD1C JUN JUNB KAT7 KATNA1 KDM3A KDM3B KDM5C KHDC4 KHDRBS1 KHSRP KIF22 KIF4A KMT2A KNOP1 KPNA2 KPNA6 KRI1 KRR1 KRT1 L1CAM L3MBTL2 LAMB3 LAMC1 LAMTOR1 LCMT1 LEO1 LETMD1 LIG1 LMF2 LMNA LMNB1 LMNB2 LORICRIN LRRC8E LSM3 LSM4 LSM6 LSM8 LTN1 LUC7L LUC7L2 LUC7L3 LYAR LYPLA1 MAFF MAFK MAGED2 MAK16 MAPK14 MAPKAPK2 MASTL MAT2B MATR3 MAZ MBD1 MBD2 MBD3 MBNL1 MCAT MCEE MCM3 MCM4 MCM6 MCM7 MCRS1 MDC1 MDH2 MEAF6 MECP2 MED10 MED12 MED15 MED24 MED29 MEF2D METAP1 METTL1 METTL16 METTL3 MFAP1 MICA MIDEAS MIER1 MITF MLLT1 MLLT3 MMUT MNAT1 MOCS3 MORC2 MORC3 MORF4L2 MOV10 MPHOSPH10 MPP1 MRE11 MRPL1 MRPL16 MRPL4 MRPS35 MSH2 MSH6 MSLN MT-CO2 MTA1 MTF2 MTREX MVK MYBL2 MYC NAB2 NACC1 NAGK NAPA NASP NAT10 NBN NCAPD3 NCAPH2 NCBP2 NCBP3 NCOA2 NCOA3 NCOA5 NCOR1 NCOR2 NDUFA12 NDUFA13 NDUFB9 NDUFV1 NELFA NELFB NELFCD NELFE NFAT5 NFIA NFIC NFIL3 NFX1 NFYB NFYC NGDN NIP7 NKAP NKRF NOL12 NOL7 NOL8 NOLC1 NOM1 NONO NOP14 NOP16 NOP53 NOSIP NPEPL1 NPLOC4 NPM1 NQO2 NR3C1 NR4A3 NRF1 NSD2 NSD3 NSRP1 NSUN2 NTPCR NUCLEOLIN NUDT21 NUP153 NUP43 NUSAP1 NXF1 NYNRIN OARD1 OASL OGFOD1 ORC3 OTUB1 PABPN1 PAF1 PAPSS1 PARN PARP1 PARP4 PBRM1 PCDH1 PCF11 PCID2 PCIF1 PCNP PCSK9 PCYT1A PDCD4 PDS5A PDS5B PEF1 PELO PELP1 PEX1 PFKFB2 PFKFB3 PHAX PHF21A PHF23 PHF3 PHF6 PHIP PHLDA2 PHLDB1 PHRF1 PIN1 PINX1 PITX1 PLAUR PLCD3 PLD3 PLEKHA1 PLRG1 PLS1 PLXNA1 PLXNB2 PML PMS2 PNISR POGZ POLA1 POLA2 POLD1 POLD3 POLDIP3 POLE POLR1B POLR1C POLR1E POLR1G POLR2A POLR2B POLR3A POLR3B POP1 POU2F1 PPHLN1 PPIE PPIH PPIL2 PPIL4 PPM1G PPOX PPP1R10 PPP1R8 PPP2R5A PPP4R2 PPP4R3A PQBP1 PRC1 PRCC PRIM2 PRKAA1 PRMT1 PRPF19 PRPF3 PRPF31 PRPF38B PRPF40A PRUNE1 PSIP1 PSME3 PSME3IP1 PSME4 PTBP1 PTBP3 PTCD1 PTGFRN PTPN6 PUF60 PUM3 PUS3 PUS7 PXDN QDPR QKI QRICH1 QSER1 RAB24 RAB3IL1 RABGGTB RAD23B RAD50 RAD54B RAI1 RANBP3 RAPGEF2 RBBP4 RBBP5 RBBP7 RBM10 RBM12 RBM12B RBM14 RBM15B RBM17 RBM19 RBM22 RBM25 RBM26 RBM27 RBM4 RBM45 RBM5 RBM6 RBM7 RBMX RBMX2 RBMXL1 RBPJ RBX1 RCOR1 RECK RECQL RECQL4 REXO4 RFC4 RFX1 RFX5 RHPN2 RIN1 RING1 RIOX1 RIPK2 RMI1 RMND1 RNF113A RNF169 RNF20 RNF220 RNF25 RNF40 RNGTT RNH1 RNMT RPA1 RPA2 RPAP1 RPF1 RPLP2 RPP25 RPRD1B RPRD2 RPS6KA3 RPS6KB1 RPS6KB2 RPUSD2 RRP1 RRP15 RRP1B RRP9 RRS1 RSBN1 RSBN1L RSF1 RTF1 RTF2 RTRAF RUNX1 RXRB S100A7A S100A9 SAE1 SAFB SAFB2 SAP30BP SARNP SART1 SART3 SBNO1 SCAF1 SCAF11 SCAF4 SCML2 SDCBP SDE2 SDHB SEC61G SECISBP2L SELENOO SEMA4C SEPHS1 SERPINB12 SET SETD7 SETDB2 SF1 SF3A1 SF3A2 SF3A3 SF3B1 SF3B2 SF3B3 SF3B6 SFPQ SFSWAP SIN3A SIRT1 SKIC8 SLBP SLC25A1 SLC39A10 SLC39A6 SLC4A1AP SLFN5 SLTM SLU7 SMAD2 SMAD4 SMARCA2 SMARCA4 SMARCAD1 SMARCC1 SMARCC2 SMARCD1 SMARCE1 SMC1A SMC3 SMC5 SMG8 SMNDC1 SMTN SMU1 SNRNP200 SNRNP70 SNRPD2 SNRPD3 SNRPN SNW1 SP1 SPAG7 SPDL1 SPTY2D1 SQSTM1 SRRM1 SRRT SRSF1 SRSF10 SRSF11 SRSF2 SRSF3 SRSF4 SRSF5 SRSF6 SRSF7 SRSF9 SS18 SSB SSBP1 SSRP1 STAG2 STAM STAMBPL1 STAT5B STAU2 STRBP SUB1 SUGP1 SUMO2 SUPT16H SUPT5H SUPT6H SURF6 SYMPK SYNCRIP TAF10 TAF15 TAF6 TARDBP TASOR TAX1BP1 TBL3 TCEA1 TCEAL4 TCERG1 TCF20 TCOF1 TDP2 TEAD3 TEFM TENT4B TERF2 TERF2IP TEX10 TFAP2A TFAP2D TFCP2 TFIP11 TGS1 THBS1 THOC1 THOC3 THOC5 THOC6 THOC7 THRAP3 THTPA THYN1 TIMELESS TIMP2 TKT TLE3 TLK1 TLK2 TMA16 TMEM38B TMUB1 TNFRSF10B TOE1 TOP1 TOR1A TOR1AIP1 TOR1AIP2 TOX4 TP53BP2 TPR TPX2 TRA2B TRIM24 TRIM25 TRIM28 TRIM33 TRIR TRMT10A TRMT1L TRMT2A TRMT6 TRPS1 TSLIG3B TTC33 TTF1 TUBG1 TUT1 U2AF1 U2AF2 U2SURP UBE2H UBE2R2 UBL5 UBLCP1 UBR7 UBTF UBXN7 UCHL5 UCK2 UHRF1 USP11 USP25 USP28 USP3 USP42 USP48 USP5 USP7 UTP14A UTP3 UTP4 VCPIP1 VGLL4 VRK2 WAC WAPL WBP11 WBP2 WBP4 WDHD1 WDR12 WDR18 WDR26 WDR33 WDR4 WDR43 WDR5 WDR70 WDR81 WIZ WRAP53 WRNIP1 WTAP XPC XPO5 XPO6 XRCC1 XRCC6 XRN2 YAP1 YEATS4 YLPM1 YTHDC1 YY1 YY1AP1 ZBTB10 ZBTB21 ZC3H11A ZC3H14 ZC3H18 ZC3H4 ZC3H7A ZC3HC1 ZEB1 ZFR ZMAT2 ZMYND8 ZNF148 ZNF217 ZNF280C ZNF281 ZNF318 ZNF326 ZNF346 ZNF384 ZNF451 ZNF579 ZNF638 ZNHIT6 ZRANB2
Column: 41422_2024_1061_MOESM6_ESM.xlsx-Rep1_NLS_proteome-Gene_symbol

Genes (1137): AARSD1 AASDHPPT AATF ABT1 ACAA1 ACAD8 ACD ACIN1 ACSS2 ACTL6A ACTR5 ADAR ADARB1 ADNP AFF4 AGO1 AGPAT1 AHCTF1 AHSA1 AKAP17A AKAP8 AKAP8L AKR1A1 ALKBH5 AMMECR1 ANKS1A ANLN ANP32A ANP32B ANP32E ANXA11 ANXA7 APEX1 API5 APIP AQR ARG1 ARHGAP11A ARHGAP5 ARID1A ARID1B ARID2 ARID4B ARIH1 ARIH2 ARMC6 ASH2L ATAD1 ATAD5 ATF1 ATF7 ATM ATRX AUP1 AURKA BABAM2 BAG6 BAP1 BAZ1B BAZ2A BBX BCAR3 BCAS2 BCL3 BCL9L BCLAF1 BCOR BCORL1 BDH2 BECN1 BLM BMP2K BMS1 BOD1L1 BRCA1 BRD2 BRD3 BRD4 BRPF1 BRWD1 BTAF1 BUB1 BUB3 BUD31 C12orf57 C1orf35 C1orf52 C9orf78 CAAP1 CACUL1 CALCOCO2 CALU CAMK2D CAMK2G CAND1 CBFB CBX3 CBX5 CBX8 CCAR1 CCAR2 CCDC59 CCDC86 CCNK CCNT1 CD109 CD2BP2 CD44 CD46 CD55 CD59 CDC23 CDC27 CDC34 CDC5L CDCA2 CDK1 CDK11B CDK12 CDK13 CDK4 CDK5 CDK6 CDK7 CDKN2AIP CDYL CEBPB CELF1 CENPB CENPV CEP97 CFDP1 CHAF1B CHAMP1 CHD2 CHD3 CHD9 CHEK2 CHERP CHMP5 CLASRP CLINT1 CLNS1A CLTCL1 CMAS CMIP CMSS1 CMTR1 CNPY2 COG5 COG7 COIL COPS4 COPS5 COPS6 COPS7A CORO7 CPNE2 CPSF1 CPSF2 CPSF3 CPSF4 CPSF6 CRIP1 CRKL CSE1L CSNK2A2 CSPG4 CSRP2 CSTF2 CSTF2T CSTF3 CTBP2 CTDP1 CTNNBL1 CTPS2 CUL1 CUL2 CUL3 CUL4A CUL4B CUTA CUX1 CWC15 CWC25 CWF19L1 CYP51A1 DAZAP1 DBR1 DCAF1 DCK DCP1A DDB1 DDB2 DDT DDX1 DDX10 DDX17 DDX18 DDX21 DDX23 DDX24 DDX27 DDX39B DDX41 DDX42 DDX46 DDX5 DDX50 DDX51 DDX52 DDX54 DDX56 DDX59 DEK DENND2B DFFA DGCR8 DGUOK DHCR24 DHX15 DHX16 DHX34 DHX38 DHX40 DHX9 DIAPH3 DIDO1 DIPK2A DIS3 DKC1 DMXL1 DNAJA1 DNAJA3 DNAJB4 DNAJC1 DNAJC17 DNAJC6 DNAJC8 DNTTIP2 DOCK5 DPF2 DPP9 DRAP1 DTL DTWD1 DTX3L DUS3L DYNC1LI2 DYNLL2 DYRK1A EAF1 EBNA1BP2 ECI1 EDC3 EDF1 EDIL3 EEF2K EFTUD2 EHMT1 EIF2AK2 EIF2B1 EIF4A2 EIF6 ELAC2 ELAVL1 ELL2 ELMO2 ELOA ELOB EMD EMG1 EMSY EPHA2 EPN2 ERAP1 ERCC3 ERF ESF1 ESS2 EWSR1 EXOSC1 EXOSC10 EXOSC6 EXOSC7 EXOSC9 EZH2 FADS1 FAF1 FAM111B FAM50A FAM76B FANCI FBXO22 FDFT1 FEN1 FIGNL1 FIP1L1 FKBP1A FKBP5 FLAD1 FLYWCH2 FNBP4 FNDC3A FNDC3B FOSL1 FOSL2 FOXC2 FOXK1 FRG1 FTO FTSJ3 FUBP1 FUBP3 FUS GABPB1 GAR1 GARNL3 GATAD2A GATAD2B GEMIN4 GET3 GINS3 GLRX3 GLS GMPS GNL1 GNL2 GNL3 GNPNAT1 GOPC GPATCH11 GPATCH4 GPATCH8 GPRC5A GPT2 GRB2 GTF2B GTF2E1 GTF2E2 GTF2F1 GTF2H1 GTF2I GTF3C1 GTF3C4 GTPBP2 HAT1 HAUS6 HCFC1 HDAC2 HDAC4 HDAC6 HDGF HDGFL2 HEATR5A HEATR5B HELLS HEXIM1 HEXIM2 HGS HLTF HMCES HMG20B HMGB1 HMGB3 HMGN5 HNRNPA0 HNRNPA1 HNRNPA2B1 HNRNPA3 HNRNPAB HNRNPC HNRNPD HNRNPDL HNRNPF HNRNPH1 HNRNPH2 HNRNPH3 HNRNPK HNRNPL HNRNPLL HNRNPM HNRNPR HNRNPU HNRNPUL1 HNRNPUL2 HOXC10 HSDL1 HSF1 HTATSF1 IBA57 ICAM5 ICE2 IDH3G IDI1 IFIT2 IGSF8 IK ILF2 ILF3 IMP4 INCENP INTS1 INTS10 INTS12 INTS13 INTS3 INTS6 IPO8 IRF2BPL ISY1 ITGA2 ITGAV ITGB5 ITPR2 ITPRIP IVNS1ABP IWS1 JADE2 JADE3 JMJD1C JUNB KANK2 KAT7 KATNA1 KDM1B KDM3A KDM3B KHDC4 KHDRBS1 KHSRP KIF22 KIF2A KIF4A KNL1 KNOP1 KPNA4 KRI1 KRR1 L1CAM L2HGDH LAP3 LEMD3 LEO1 LIG1 LIG3 LMF2 LMNA LMNB1 LSG1 LSM3 LSM4 LSM6 LSM8 LTN1 LYAR MAFF MAFK MAGEA1 MAGED2 MAK16 MAP2K3 MAP7D1 MAPK14 MAPKAPK2 MAPKAPK3 MASTL MAT2A MAT2B MATR3 MBD2 MBD3 MBNL1 MCM2 MCM4 MCM5 MCM7 MCRS1 MDN1 MEAF6 MECP2 MED1 MED10 MED12 MED15 MED17 MED24 MED29 MEF2D MET METTL1 METTL16 METTL3 MICA MIDEAS MIER1 MITF MKI67 MKRN2 MLH1 MLLT1 MLLT3 MMP15 MNAT1 MOCS3 MON2 MORC2 MORC3 MPG MPHOSPH10 MPP7 MRE11 MRPL49 MRTO4 MSH2 MSH3 MSH6 MTA1 MTF2 MTREX MVD MVK MYBBP1A MYBL2 MYC NAB2 NACC1 NAMPT NANS NAPG NASP NAT10 NBR1 NCAPH2 NCBP2 NCBP3 NCOA2 NCOA3 NCOA5 NCOR2 NDC1 NDFIP1 NDRG1 NEK7 NEK9 NELFA NELFB NELFE NFAT5 NFIA NFIC NFKB1 NFYB NGDN NIP7 NKAP NKRF NKTR NMRAL1 NOC4L NOL11 NOL12 NOL7 NOLC1 NOM1 NONO NOP14 NOP16 NOP2 NOP53 NOP56 NOP58 NOP9 NOSIP NPLOC4 NPM1 NQO2 NR3C1 NR4A3 NRF1 NSA2 NSD3 NSRP1 NSUN2 NT5DC1 NTPCR NUB1 NUCKS1 NUCLEOLIN NUDCD1 NUDT21 NUP107 NUP133 NUP153 NUP160 NUP50 NUSAP1 NXF1 NYNRIN OARD1 OASL OGFOD1 OGFR OGT ORC1 OSMR OTUD7B PABPN1 PACS1 PAF1 PAK1IP1 PAPOLA PAPSS1 PARG PARN PARP1 PARP10 PARP4 PATJ PAXX PBK PBRM1 PCBP1 PCBP2 PCF11 PCID2 PCIF1 PCLAF PCMT1 PCNA PCNP PCYT1A PDCD11 PDCD4 PDE8B PDS5A PDS5B PDXDC1 PELO PELP1 PFAS PFDN2 PFKFB3 PHAX PHF10 PHF21A PHF23 PHF3 PHF6 PHIP PHLDA2 PHLDB1 PHRF1 PIK3C3 PIN1 PINX1 PLAA PLAUR PLD3 PLEKHF1 PLIN2 PLRG1 PLS1 PLXNA1 PLXNB2 PLXND1 PML PMS2 PMVK PNISR PNKP PNN PNPLA8 POGZ POLA1 POLA2 POLD1 POLD3 POLE POLE3 POLR1A POLR1B POLR1E POLR1G POLR2A POLR2B POLR3A POLR3B POLR3C POLRMT POP1 POU2F1 PPA2 PPHLN1 PPIH PPIL1 PPIL2 PPIL4 PPIP5K2 PPM1G PPOX PPP1R10 PPP1R8 PPP4R3A PPP6C PQBP1 PRCC PRDX4 PREB PREP PRKAA1 PRMT1 PRMT5 PRPF19 PRPF3 PRPF31 PRPF38B PRPF4 PRPF40A PSIP1 PSMA5 PSMD10 PSME3 PSME3IP1 PSME4 PTBP1 PTBP3 PTPN2 PTPN23 PTPRF PTRHD1 PUF60 PUM3 PUS7 PXDN PYCR1 QKI QRICH1 QSER1 RAB23 RAB3IL1 RABGGTB RACGAP1 RAD21 RAD23B RAD50 RAD54B RAI1 RALY RANBP3 RANBP9 RAVER1 RAVER2 RBBP4 RBBP5 RBBP6 RBBP7 RBM10 RBM12 RBM12B RBM14 RBM15 RBM15B RBM17 RBM19 RBM22 RBM25 RBM26 RBM27 RBM28 RBM33 RBM34 RBM4 RBM45 RBM47 RBM5 RBM6 RBM7 RBMX RBMX2 RBMXL1 RBPJ RBX1 RCC1 RCOR1 RDH11 RDH13 RECQL RECQL4 REPIN1 RFC1 RFC2 RFC3 RHPN2 RICTOR RIGI RIN1 RING1 RIOK3 RMI1 RNF113A RNF169 RNF20 RNF220 RNF25 RNF40 RNGTT RNH1 RNMT RPA1 RPA2 RPF1 RPL14 RPL17 RPL24 RPL36A RPLP1 RPP25 RPP38 RPRD1B RPRD2 RPS27A RPS6KA3 RPS6KA5 RPS6KB2 RPUSD2 RREB1 RRM2 RRP15 RRP1B RRP9 RRS1 RSBN1L RSF1 RTF1 RTF2 RUNX1 RXRB S100A10 SAE1 SAFB SAFB2 SAMD9 SAP130 SAP18 SAP30BP SARNP SART1 SART3 SBNO1 SCAF1 SCAF11 SCAF4 SCD SCML2 SDC4 SDE2 SECISBP2L SEH1L SELENOO SEMA4C SENP3 SEPHS1 SET SETD2 SETD7 SF1 SF3A1 SF3A2 SF3A3 SF3B1 SF3B2 SF3B6 SFPQ SFSWAP SHCBP1 SIRT1 SLBP SLC25A19 SLC27A4 SLC35B2 SLC39A10 SLC39A6 SLC4A1AP SLC7A6OS SLFN5 SLTM SLU7 SMAD4 SMAP1 SMARCA2 SMARCA4 SMARCA5 SMARCAD1 SMARCAL1 SMARCC1 SMARCC2 SMARCD1 SMC1A SMC3 SMC4 SMC5 SMCHD1 SMG8 SMNDC1 SMTN SMU1 SNRNP200 SNRNP70 SNRPD2 SNRPD3 SNRPE SNRPN SNU13 SNW1 SP1 SPAG7 SPAST SPOUT1 SPTY2D1 SQSTM1 SRM SRP9 SRRT SRSF1 SRSF10 SRSF3 SRSF4 SRSF5 SRSF6 SRSF7 SRSF9 SSB SSRP1 STAG2 STAM STAMBP STAT1 STAT5B STAU2 STMN1 STRBP STUB1 STX12 STXBP2 SUB1 SUGP1 SUGP2 SUMO1 SUMO2 SUPT16H SUPT5H SUPT6H SURF6 SYMPK TAB3 TAF10 TAF15 TAF6 TARDBP TAX1BP1 TBL3 TCEA1 TCEAL4 TCERG1 TCF20 TCOF1 TEAD3 TEFM TENT4B TERF2 TERF2IP TEX10 TFAP2A TFCP2 TGFBR3 THBS1 THOC1 THOC3 THOC5 THOC6 THRAP3 THTPA THYN1 TIMELESS TIMP2 TKT TLE3 TLK1 TLK2 TMA16 TMEM165 TMEM214 TMSB4X TMUB1 TNPO1 TNS4 TOE1 TOP1 TOP3A TOR1AIP2 TOX4 TPX2 TRA2B TRIM21 TRIM24 TRIM25 TRIM28 TRIM33 TRIP6 TRIR TRMT1 TRMT10A TRMT1L TRMT2A TRPS1 TSEN54 TSLIG3B TTC33 TTC38 TTF1 TTF2 TTK TTLL12 TUT1 U2AF1 U2AF2 U2SURP UBA1 UBA2 UBE2H UBE2L3 UBE2R2 UBE2Z UBE3A UBE4B UBL5 UBLCP1 UBR2 UBR7 UBTF UBXN6 UBXN7 UEVLD UFD1 UHRF1 USP11 USP19 USP25 USP28 USP3 USP36 USP39 USP4 USP48 USP5 USP7 USP8 UTP14A UTP18 UTP25 UTP3 UTP4 VCPIP1 VDAC2 VGLL4 VIRMA VPS16 VPS18 VRK1 VRK2 VWA5A WAC WAPL WASHC5 WBP11 WBP2 WDHD1 WDR11 WDR12 WDR33 WDR36 WDR4 WDR43 WDR48 WDR6 WDR70 WDR75 WDR81 WDR82 WIZ WRNIP1 WTAP XIAP XPC XPO1 XPO5 XRCC1 XRCC5 XRCC6 XRN2 YAP1 YEATS2 YEATS4 YLPM1 YY1 YY1AP1 ZBED1 ZBTB21 ZC3H11A ZC3H13 ZC3H14 ZC3H18 ZC3H4 ZC3H7A ZC3H7B ZC3HC1 ZCCHC8 ZEB1 ZFC3H1 ZFHX3 ZFR ZMAT2 ZMYM2 ZNF148 ZNF217 ZNF280C ZNF281 ZNF326 ZNF346 ZNF384 ZNF451 ZNF622 ZNF638 ZNHIT6 ZRANB2 ZW10
Column: 41422_2024_1061_MOESM6_ESM.xlsx-Rep2_NLS_proteome-Gene_symbol

Genes (777): AATF ACAD8 ACD ACIN1 ACTL6A ACTR5 ADAR ADARB1 ADNP AFF4 AGPAT1 AHCTF1 AKAP17A AKAP8 AKAP8L AKR1A1 ALKBH5 AMMECR1 ANKS1A ANP32A ANP32B ANP32E ANXA11 ANXA7 APEX1 API5 APIP AQR ARID1A ARID2 ARID4B ARIH1 ARIH2 ARMC6 ASH2L ATAD5 ATF1 ATM ATRX BAG6 BAZ1B BAZ2A BBX BCAS2 BCL9L BCLAF1 BCOR BECN1 BLM BMS1 BOD1L1 BRCA1 BRD2 BRD4 BRPF1 BRWD1 BTAF1 BUB3 C12orf57 C1orf35 C1orf52 C9orf78 CAAP1 CACUL1 CBX3 CBX5 CBX8 CCAR1 CCAR2 CCDC59 CCDC86 CCNK CCNT1 CD109 CD2BP2 CD44 CD46 CD59 CDC23 CDC27 CDC34 CDC5L CDCA2 CDK11B CDK12 CDK13 CDK6 CDK7 CDKN2AIP CDYL CEBPB CELF1 CENPB CENPV CFDP1 CHAMP1 CHD3 CHEK2 CHERP CHMP5 CLASRP CLINT1 CLNS1A CMTR1 CNPY2 COG7 COPS4 COPS6 COPS7A CPNE2 CPSF1 CPSF3 CPSF4 CPSF6 CRIP1 CRKL CSE1L CSPG4 CSRP2 CSTF2 CSTF2T CSTF3 CTBP2 CTNNBL1 CUX1 CWC15 CWC25 CWF19L1 CYP51A1 DAZAP1 DBR1 DCAF1 DCK DDB1 DDB2 DDT DDX1 DDX17 DDX18 DDX23 DDX27 DDX39B DDX41 DDX42 DDX46 DDX5 DDX50 DDX51 DDX52 DDX54 DDX56 DDX59 DEK DENND2B DFFA DHCR24 DHX15 DHX34 DHX38 DHX40 DHX9 DIAPH3 DIDO1 DIPK2A DNAJA3 DNAJC17 DNAJC8 DNTTIP2 DPF2 DTL DTWD1 DUS3L DYNC1LI2 DYRK1A EAF1 EBNA1BP2 ECI1 EDC3 EDF1 EDIL3 EEF2K EFTUD2 EHMT1 EIF6 ELAC2 ELAVL1 ELL2 ELOA ELOB EMD EMG1 EPN2 ERAP1 ERF ESF1 ESS2 EWSR1 EXOSC1 EXOSC6 EXOSC7 EXOSC9 FAF1 FAM111B FAM50A FAM76B FANCI FBXO22 FIGNL1 FKBP1A FKBP5 FLYWCH2 FNBP4 FOSL1 FOSL2 FOXC2 FRG1 FTO FTSJ3 FUBP1 FUBP3 FUS GABPB1 GAR1 GARNL3 GATAD2B GINS3 GMPS GNL2 GNL3 GOPC GPATCH11 GPATCH4 GPATCH8 GTF2B GTF2E1 GTF2E2 GTF2F1 GTF2H1 GTF2I GTPBP2 HAT1 HCFC1 HDAC6 HDGF HDGFL2 HEATR5A HELLS HEXIM1 HEXIM2 HGS HLTF HMCES HMG20B HMGB1 HMGB3 HMGN5 HNRNPA0 HNRNPA1 HNRNPA2B1 HNRNPA3 HNRNPAB HNRNPC HNRNPD HNRNPDL HNRNPF HNRNPH1 HNRNPH2 HNRNPH3 HNRNPK HNRNPL HNRNPM HNRNPR HNRNPU HNRNPUL1 HNRNPUL2 HOXC10 HSF1 HTATSF1 IBA57 ICAM5 IDH3G IFIT2 IGSF8 IK ILF2 ILF3 INCENP INTS1 INTS3 IPO8 IRF2BPL ISY1 ITGA2 ITGAV ITGB5 IWS1 JADE2 JADE3 JMJD1C JUNB KAT7 KATNA1 KDM3A KDM3B KHDC4 KHDRBS1 KHSRP KIF22 KIF4A KNOP1 KRI1 KRR1 L1CAM LEO1 LIG1 LMF2 LMNA LMNB1 LSM3 LSM4 LSM6 LSM8 LTN1 LYAR MAFF MAFK MAGED2 MAK16 MAPK14 MAPKAPK2 MASTL MAT2B MATR3 MBD2 MBD3 MBNL1 MCM4 MCM7 MCRS1 MEAF6 MECP2 MED10 MED12 MED15 MED24 MED29 MEF2D METTL1 METTL16 METTL3 MICA MIDEAS MIER1 MITF MLLT1 MLLT3 MNAT1 MOCS3 MORC2 MORC3 MPHOSPH10 MRE11 MSH2 MSH6 MTA1 MTF2 MTREX MVK MYBL2 MYC NAB2 NACC1 NASP NAT10 NCAPH2 NCBP2 NCBP3 NCOA2 NCOA3 NCOA5 NCOR2 NELFA NELFB NELFE NFAT5 NFIA NFIC NFYB NGDN NIP7 NKAP NKRF NOL12 NOL7 NOLC1 NOM1 NONO NOP14 NOP16 NOP53 NOSIP NPLOC4 NPM1 NQO2 NR3C1 NR4A3 NRF1 NSD3 NSRP1 NSUN2 NTPCR NUCLEOLIN NUDT21 NUP153 NUSAP1 NXF1 NYNRIN OARD1 OASL OGFOD1 PABPN1 PAF1 PAPSS1 PARN PARP1 PARP4 PBRM1 PCF11 PCID2 PCIF1 PCNP PCYT1A PDCD4 PDS5A PDS5B PELO PELP1 PFKFB3 PHAX PHF21A PHF23 PHF3 PHF6 PHIP PHLDA2 PHLDB1 PHRF1 PIN1 PINX1 PLAUR PLD3 PLRG1 PLS1 PLXNA1 PLXNB2 PML PMS2 PNISR POGZ POLA1 POLA2 POLD1 POLD3 POLE POLR1B POLR1E POLR1G POLR2A POLR2B POLR3A POLR3B POP1 POU2F1 PPHLN1 PPIH PPIL2 PPIL4 PPM1G PPOX PPP1R10 PPP1R8 PPP4R3A PQBP1 PRCC PRKAA1 PRMT1 PRPF19 PRPF3 PRPF31 PRPF38B PRPF40A PSIP1 PSME3 PSME3IP1 PSME4 PTBP1 PTBP3 PUF60 PUM3 PUS7 PXDN QKI QRICH1 QSER1 RAB3IL1 RABGGTB RAD23B RAD50 RAD54B RAI1 RANBP3 RBBP4 RBBP5 RBBP7 RBM10 RBM12 RBM12B RBM14 RBM15B RBM17 RBM19 RBM22 RBM25 RBM26 RBM27 RBM4 RBM45 RBM5 RBM6 RBM7 RBMX RBMX2 RBMXL1 RBPJ RBX1 RCOR1 RECQL RECQL4 RHPN2 RIN1 RING1 RMI1 RNF113A RNF169 RNF20 RNF220 RNF25 RNF40 RNGTT RNH1 RNMT RPA1 RPA2 RPF1 RPP25 RPRD1B RPRD2 RPS6KA3 RPS6KB2 RPUSD2 RRP15 RRP1B RRP9 RRS1 RSBN1L RSF1 RTF1 RTF2 RUNX1 RXRB SAE1 SAFB SAFB2 SAP30BP SARNP SART1 SART3 SBNO1 SCAF1 SCAF11 SCAF4 SCML2 SDE2 SECISBP2L SELENOO SEMA4C SEPHS1 SET SETD7 SF1 SF3A1 SF3A2 SF3A3 SF3B1 SF3B2 SF3B6 SFPQ SFSWAP SIRT1 SLBP SLC39A10 SLC39A6 SLC4A1AP SLFN5 SLTM SLU7 SMAD4 SMARCA2 SMARCA4 SMARCAD1 SMARCC1 SMARCC2 SMARCD1 SMC1A SMC3 SMC5 SMG8 SMNDC1 SMTN SMU1 SNRNP200 SNRNP70 SNRPD2 SNRPD3 SNRPN SNW1 SP1 SPAG7 SPTY2D1 SQSTM1 SRRT SRSF1 SRSF10 SRSF3 SRSF4 SRSF5 SRSF6 SRSF7 SRSF9 SSB SSRP1 STAG2 STAM STAT5B STAU2 STRBP SUB1 SUGP1 SUMO2 SUPT16H SUPT5H SUPT6H SURF6 SYMPK TAF10 TAF15 TAF6 TARDBP TAX1BP1 TBL3 TCEA1 TCEAL4 TCERG1 TCF20 TCOF1 TEAD3 TEFM TENT4B TERF2 TERF2IP TEX10 TFAP2A TFCP2 THBS1 THOC1 THOC3 THOC5 THOC6 THRAP3 THTPA THYN1 TIMELESS TIMP2 TKT TLE3 TLK1 TLK2 TMA16 TMUB1 TOE1 TOP1 TOR1AIP2 TOX4 TPX2 TRA2B TRIM24 TRIM25 TRIM28 TRIM33 TRIR TRMT10A TRMT1L TRMT2A TRPS1 TSLIG3B TTC33 TTF1 TUT1 U2AF1 U2AF2 U2SURP UBE2H UBE2R2 UBL5 UBLCP1 UBR7 UBTF UBXN7 UHRF1 USP11 USP25 USP28 USP3 USP48 USP5 USP7 UTP14A UTP3 UTP4 VCPIP1 VGLL4 VRK2 WAC WAPL WBP11 WBP2 WDHD1 WDR12 WDR33 WDR4 WDR43 WDR70 WDR81 WIZ WRNIP1 WTAP XPC XPO5 XRCC1 XRCC6 XRN2 YAP1 YEATS4 YLPM1 YY1 YY1AP1 ZBTB21 ZC3H11A ZC3H14 ZC3H18 ZC3H4 ZC3H7A ZC3HC1 ZEB1 ZFR ZMAT2 ZNF148 ZNF217 ZNF280C ZNF281 ZNF326 ZNF346 ZNF384 ZNF451 ZNF638 ZNHIT6 ZRANB2
Column: 41422_2024_1061_MOESM6_ESM.xlsx-Final_NLS_proteome-Gene_symbol

Paper: PMC11770099 (part 1 of 3)
